Paper: PMC7337352
Gene lists read by software from the paper's tables and supplementary files (Rummagene). Names were converted to human gene symbols, whatever the organism studied; row order is not kept.

Column: pone.0233755.s005.xls-c_RB_40-Unnamed_3
Caption: (XLS)  Click here for additional data file
Genes (22): ATPAF1, COX10, IDH1, ISM1, MRPL10, MRPL11, MRPL12, MRPL13, MRPL15, MRPL19, MRPL20, MRPL24, MRPL32, MRPL35, MRPL4, MRPL40, MRPS17, MRPS9, MST1, NARS2, PET117, UQCC1
